Paper: PMC3827686
Source: Rummagene, which extracts columns of genes from supplementary tables. Genes are given as human symbols even where the study used another organism, and not in the table's order.

Column: v1.xml-Table_1-F-boxprotein
Genes (11): FBXL2, FBXO32, FBXW7, SKP2, FBXW5, FBXO9, FBXL5, FBXO7, FBXL14, FBXL3, FBXO11

Column: v1.xml-Table_1-Substrate
Genes (20): SREBF1, PDCD4, EPS8, DEPTOR, WEE1, CCP110, FBXO5, REST, DTL, PLK4, CDC25A, JUN, SNAI1, MCL1, BORA, BCL6, RRM2, BIRC2, IREB2, MYC
